Source: Rummagene, which extracts columns of genes from supplementary tables. Genes are given as human symbols even where the study used another organism, and not in the table's order.

Genes (13): ANGPTL4, COL1A2, DHTKD1, GLUD1, HGF, IGFBP7, MET, MTFR1L, NAMPT, NF1, SHC1, SUCLA2, TPST1
Column: 43018_2022_510_MOESM2_ESM.xlsx-Tab_21_-_Supplementary_Table_2k-Unnamed_1
Caption: activities as general features for BRCA categorization (Extended Data Fig. 8a,b and Supplementary Tables **1f,g**)  Supplementary Tables 1–12

Genes (16): AGK, ARMC10, CERK, CTPS1, CYCS, LIG3, MRRF, PARP1, PARP2, PGD, PMM1, SDC3, SLC25A40, SSBP1, STARD3, VLDLR
Column: 43018_2022_510_MOESM2_ESM.xlsx-Tab_21_-_Supplementary_Table_2k-Unnamed_6
Caption: activities as general features for BRCA categorization (Extended Data Fig. 8a,b and Supplementary Tables **1f,g**)  Supplementary Tables 1–12

Genes (14): ARHGAP35, CAMK2B, CHEK2, GRIA3, HIRA, KIN, LRRC4, MCM2, MCMBP, PAK3, PCLO, PRKCG, STX1A, SYN1
Column: 43018_2022_510_MOESM2_ESM.xlsx-Tab_21_-_Supplementary_Table_2k-Unnamed_11
Caption: activities as general features for BRCA categorization (Extended Data Fig. 8a,b and Supplementary Tables **1f,g**)  Supplementary Tables 1–12

Genes (16): BAZ1B, CDKN2A, EGFR, EZH2, KDM1A, MDM4, MGMT, PCNA, PDGFA, SIGMAR1, SMARCA4, SMARCD3, SNCG, SPOCK2, TOP1, TRIM28
Column: 43018_2022_510_MOESM2_ESM.xlsx-Tab_21_-_Supplementary_Table_2k-Unnamed_16
Caption: activities as general features for BRCA categorization (Extended Data Fig. 8a,b and Supplementary Tables **1f,g**)  Supplementary Tables 1–12

Genes (83): ACSL1, ADPGK, AGPS, ALDH3B1, ALOX15B, ALOX5, ALOX5AP, AMPD3, ANGPTL4, ARSA, ARSB, ASAH1, ASS1, B3GALT6, B4GALT1, CIAO1, COX6B1, CYB5B, FBP1, FBP2, GLIPR1, GLRX, GM2A, GSTM1, HEXB, HILPDA, HK2, HK3, HMOX1, IL4I1, IMPA2, IMPDH1, IMPDH2, INMT, INPP5D, KYNU, LBR, LPCAT2, MAN2B1, MAPKAPK2, ME2, MGLL, NAMPT, NUBP1, OSBPL8, PAPSS2, PARP14, PARP9, PI4K2A, PI4K2B, PIK3CD, PIK3CG, PITPNB, PLA2G12A, PLA2G15, PLA2G2A, PLA2G4A, PLBD1, PLCB2, PLCG2, PLIN2, PSAP, PSMB10, PSMB8, RPL17, RPL19, RPL24, RPL29, RPL35A, RPS14, RPS18, RPS20, RPS6, SAMHD1, SLCO2B1, SUMF1, TBXAS1, TIPE2, TPST2, TSPO, TYMP, UGDH, VNN2
Column: 43018_2022_510_MOESM2_ESM.xlsx-Tab_24_-_Supplementary_Table_3a-Supplementary_Table_3_Analysis_of_acetylation_of_metabolic_and_nuclear_proteins_in_GBM_samples
Caption: activities as general features for BRCA categorization (Extended Data Fig. 8a,b and Supplementary Tables **1f,g**)  Supplementary Tables 1–12

Genes (76): ACSL1, ADPGK, AGPS, ALDH3B1, ALOX15B, ALOX5AP, AMPD3, ANGPTL4, ARSA, ARSB, ASAH1, ASS1, B3GALT6, B4GALT1, CIAO1, COX6B1, CYB5B, GLIPR1, GM2A, GSTM1, HEXB, HILPDA, HK2, HK3, HMOX1, IL4I1, IMPA2, IMPDH1, IMPDH2, INMT, INPP5D, KYNU, LBR, LPCAT2, MAN2B1, MAPKAPK2, ME2, MGLL, NAMPT, NUBP1, OSBPL8, PAPSS2, PARP14, PARP9, PI4K2A, PI4K2B, PIK3CD, PIK3CG, PITPNB, PLA2G12A, PLA2G15, PLA2G2A, PLA2G4A, PLBD1, PLCB2, PLCG2, PSAP, PSMB10, PSMB8, RPL17, RPL19, RPL24, RPL29, RPL35A, RPS14, RPS18, RPS20, SAMHD1, SLCO2B1, SUMF1, TBXAS1, TIPE2, TPST2, TSPO, UGDH, VNN2
Column: 43018_2022_510_MOESM2_ESM.xlsx-Tab_24_-_Supplementary_Table_3a-Unnamed_1
Caption: activities as general features for BRCA categorization (Extended Data Fig. 8a,b and Supplementary Tables **1f,g**)  Supplementary Tables 1–12

Genes (59): ACBD7, ACSL3, ACY3, AGPAT5, AHCY, AHCYL1, ALDH7A1, AS3MT, BCKDHB, BDH2, BPGM, CBR1, CD320, CDS2, CERS1, CKMT2, CMBL, CPS1, CSPG5, CYCS, DCXR, DDAH1, DECR1, ECI1, EPHX2, FASN, GAMT, GATM, GNAS, GPC5, GPD2, GSTT1, GYS2, HIBCH, HYKK, IVD, MAPDA, MT-ND2, NADK2, NDUFC1, NOSIP, OPLAH, PFKM, PHKA1, PHKB, PHKG1, PLCG1, PLEKHA6, PNPO, POM121C, PSPH, PYGM, SLC22A5, SLC25A10, SLC25A32, SLC27A1, SLC6A11, TM7SF2, UQCRFS1
Column: 43018_2022_510_MOESM2_ESM.xlsx-Tab_24_-_Supplementary_Table_3a-Unnamed_5
Caption: activities as general features for BRCA categorization (Extended Data Fig. 8a,b and Supplementary Tables **1f,g**)  Supplementary Tables 1–12

Genes (57): ACBD7, ACSL3, ACY3, AGPAT5, AHCY, AHCYL1, ALDH7A1, AS3MT, BCKDHB, BDH2, BPGM, CBR1, CD320, CDS2, CKMT2, CMBL, CPS1, CSPG5, CYCS, DCXR, DDAH1, DECR1, ECI1, EPHX2, FASN, GAMT, GATM, GPC5, GPD2, GSTT1, GYS2, HIBCH, HYKK, IVD, MAPDA, MT-ND2, NADK2, NDUFC1, NOSIP, OPLAH, PFKM, PHKA1, PHKB, PHKG1, PLCG1, PLEKHA6, PNPO, POM121C, PSPH, PYGM, SLC22A5, SLC25A10, SLC25A32, SLC27A1, SLC6A11, TM7SF2, UQCRFS1
Column: 43018_2022_510_MOESM2_ESM.xlsx-Tab_24_-_Supplementary_Table_3a-Unnamed_6
Caption: activities as general features for BRCA categorization (Extended Data Fig. 8a,b and Supplementary Tables **1f,g**)  Supplementary Tables 1–12

Genes (25): ACAA1, ACOX1, AHCY, ALB, APOA2, APOB, BCKDHA, BGN, COX4I1, CPNE3, DBT, DLD, GAPDH, GOT2, GPI, HPRT1, HSD17B4, IDH2, MDH1, ME2, PKM, PSMA2, RPL35A, RPS16, TXN
Column: 43018_2022_510_MOESM2_ESM.xlsx-Tab_26_-_Supplementary_Table_3c-Supplementary_Table_3_Analysis_of_acetylation_of_metabolic_and_nuclear_proteins_in_GBM_samples
Caption: activities as general features for BRCA categorization (Extended Data Fig. 8a,b and Supplementary Tables **1f,g**)  Supplementary Tables 1–12

Genes (23): ACAA1, ACOX1, AHCY, ALB, APOA2, APOB, BGN, COX4I1, CPNE3, DBT, DLD, GAPDH, GOT2, HPRT1, HSD17B4, IDH2, MDH1, ME2, PKM, PSMA2, RPL35A, RPS16, TXN
Column: 43018_2022_510_MOESM2_ESM.xlsx-Tab_26_-_Supplementary_Table_3c-Unnamed_1
Caption: activities as general features for BRCA categorization (Extended Data Fig. 8a,b and Supplementary Tables **1f,g**)  Supplementary Tables 1–12

Genes (27): AASS, ACLY, ADSL, ALDH4A1, ALDH9A1, ALDOA, CA3, FH, GOT2, GSTZ1, HADH, HADHB, NDUFV1, PDHB, PGK1, PGK2, PGM2, PNP, PSMA4, PSMC4, RPS18, SQOR, TALDO1, TKT, TPI1, TPR, VAPA
Column: 43018_2022_510_MOESM2_ESM.xlsx-Tab_26_-_Supplementary_Table_3c-Unnamed_5
Caption: activities as general features for BRCA categorization (Extended Data Fig. 8a,b and Supplementary Tables **1f,g**)  Supplementary Tables 1–12

Genes (26): AASS, ACLY, ADSL, ALDH4A1, ALDH9A1, ALDOA, CA3, FH, GOT2, GSTZ1, HADH, HADHB, NDUFV1, PDHB, PGK1, PGK2, PGM2, PSMA4, PSMC4, RPS18, SQOR, TALDO1, TKT, TPI1, TPR, VAPA
Column: 43018_2022_510_MOESM2_ESM.xlsx-Tab_26_-_Supplementary_Table_3c-Unnamed_6
Caption: activities as general features for BRCA categorization (Extended Data Fig. 8a,b and Supplementary Tables **1f,g**)  Supplementary Tables 1–12

Genes (70): AHNAK, AHNAK2, AKAP11, AKAP12, ARHGAP29, ARHGAP30, ARHGAP4, ARHGAP45, BIN2, BMP2K, CCDC88B, CNOT12, DENND3, DOCK2, EVI2B, FCER1G, FKBP15, FLNA, FYB1, GBF1, GFAP, GMIP, HCK, HCLS1, INPP5D, LAT2, LCP1, LCP2, LMNA, LSP1, LUZP1, MAP1A, MAP1B, MAP1S, MAP3K4, MAP7D1, MBP, MYH9, MYO1F, NFATC2, PHLDB2, PI4K2A, PLEKHO2, PRAM1, PRKCD, PRUNE2, PSD4, RASAL3, RCSD1, RHBDF2, SAMHD1, SAMSN1, SASH3, SEC16A, SIPA1, SKAP2, SP100, SPP1, SQSTM1, SRRM2, SSH1, STK10, SVIL, THEMIS2, TLN1, TNC, TNS1, VCAN, VIM, WASF2
Column: 43018_2022_510_MOESM2_ESM.xlsx-Tab_31_-_Supplementary_Table_5b-Supplementary_Table_5_Analysis_of_phosphorylation_and_SPHINKS_MK_of_GBM_samples
Caption: activities as general features for BRCA categorization (Extended Data Fig. 8a,b and Supplementary Tables **1f,g**)  Supplementary Tables 1–12

Genes (61): AHNAK, AHNAK2, AKAP11, AKAP12, ARHGAP29, ARHGAP30, ARHGAP4, ARHGAP45, BIN2, BMP2K, CCDC88B, CNOT12, DENND3, DOCK2, EVI2B, FCER1G, FKBP15, FLNA, FYB1, GBF1, GFAP, GMIP, INPP5D, LAT2, LCP2, LSP1, LUZP1, MAP1A, MAP1B, MAP3K4, MAP7D1, MBP, MYH9, MYO1F, NFATC2, PHLDB2, PI4K2A, PLEKHO2, PRAM1, PRKCD, PRUNE2, PSD4, RASAL3, RHBDF2, SAMHD1, SAMSN1, SASH3, SEC16A, SIPA1, SKAP2, SP100, SPP1, SQSTM1, SRRM2, SSH1, STK10, SVIL, THEMIS2, TNC, VCAN, WASF2
Column: 43018_2022_510_MOESM2_ESM.xlsx-Tab_31_-_Supplementary_Table_5b-Unnamed_1
Caption: activities as general features for BRCA categorization (Extended Data Fig. 8a,b and Supplementary Tables **1f,g**)  Supplementary Tables 1–12

Genes (70): ABI2, ACLY, AHNAK, AKAP13, ARHGEF12, ARHGEF26, ARVCF, ASAP2, ATXN1L, BAD, BBX, BOD1L1, CAVIN1, CDC42EP4, CIC, COBLL1, CRACDL, CROCC, DDB2, EEF2K, GIGYF1, HEPACAM, IRAG1, IRS1, ITPKB, ITPRID2, JCAD, LARP7, LIMCH1, LMO7, MAST4, MAVS, MCC, NACAD, NEK9, NHSL2, NHSL3, NIBAN1, NIBAN2, NRBP2, OSBPL3, PALM2AKAP2, PBXIP1, PCYT1A, PFKFB2, PHKA1, PLEC, PLEKHA7, PML, PPP1R12A, PTPN13, PXN, RAI1, RASGRP2, RASSF8, RFTN2, RPGR, SCRIB, SH2D4A, SHROOM3, SIK2, SLC4A4, SNTB2, SPEG, SYNM, SYNPO2, TIAM1, TJP2, TNS1, TP53BP2
Column: 43018_2022_510_MOESM2_ESM.xlsx-Tab_31_-_Supplementary_Table_5b-Unnamed_4
Caption: activities as general features for BRCA categorization (Extended Data Fig. 8a,b and Supplementary Tables **1f,g**)  Supplementary Tables 1–12

Genes (60): ACLY, AHNAK, AKAP13, ARHGEF12, ARHGEF26, ARVCF, ASAP2, BAD, BBX, BOD1L1, CAVIN1, CDC42EP4, COBLL1, CRACDL, CROCC, DDB2, EEF2K, GIGYF1, HEPACAM, IRS1, ITPKB, ITPRID2, JCAD, LARP7, LIMCH1, LMO7, MAST4, MAVS, MCC, NACAD, NEK9, NHSL2, NHSL3, NIBAN1, NRBP2, OSBPL3, PBXIP1, PCYT1A, PFKFB2, PHKA1, PLEKHA7, PML, PPP1R12A, PTPN13, PXN, RAI1, RASGRP2, RASSF8, RFTN2, RPGR, SH2D4A, SHROOM3, SIK2, SLC4A4, SNTB2, SPEG, SYNM, SYNPO2, TIAM1, TJP2
Column: 43018_2022_510_MOESM2_ESM.xlsx-Tab_31_-_Supplementary_Table_5b-Unnamed_5
Caption: activities as general features for BRCA categorization (Extended Data Fig. 8a,b and Supplementary Tables **1f,g**)  Supplementary Tables 1–12

Genes (70): AAK1, ABLIM2, ADAM22, ADD1, ADD2, AKAP12, AMPH, ANK2, AP3B2, ARHGAP1, ATP1A1, ATP1A3, ATP8A1, BASP1, BSN, BTBD8, CACNA1A, CACNA1E, CAMK2G, CEND1, CNKSR2, CPNE5, DLG4, DLGAP1, DMXL2, DNAJB2, ENO1, EPB41L1, FAM135B, FAM171A2, GAP43, GNAI1, GPR158, GRM5, HCN1, HK1, IQSEC2, KCNQ2, KCTD16, LRRC7, MADD, MAP1A, MAPT, MARCKS, MDH1, NFASC, NUMBL, PCLO, PPP1R7, PRRT2, PSD, PSD3, RPS6KA2, RRAS2, SGIP1, SLC1A2, SLC8A2, SNPH, SPTB, SPTBN1, STX1B, SV2A, SYN1, SYN2, SYNGAP1, TTC7B, VAT1L, VGF, VPS13A, YWHAZ
Column: 43018_2022_510_MOESM2_ESM.xlsx-Tab_31_-_Supplementary_Table_5b-Unnamed_8
Caption: activities as general features for BRCA categorization (Extended Data Fig. 8a,b and Supplementary Tables **1f,g**)  Supplementary Tables 1–12

Genes (59): AAK1, ABLIM2, ADAM22, ADD1, ADD2, AKAP12, AMPH, ANK2, AP3B2, ARHGAP1, ATP1A1, ATP1A3, ATP8A1, BASP1, BSN, BTBD8, CACNA1A, CACNA1E, CAMK2G, CEND1, CNKSR2, CPNE5, DLGAP1, DNAJB2, ENO1, EPB41L1, FAM135B, FAM171A2, GAP43, GPR158, HCN1, HK1, IQSEC2, KCTD16, LRRC7, MADD, MAP1A, MARCKS, MDH1, NFASC, NUMBL, PPP1R7, PRRT2, PSD, PSD3, RPS6KA2, SGIP1, SLC1A2, SLC8A2, SNPH, SPTBN1, STX1B, SV2A, SYN1, SYN2, TTC7B, VAT1L, VGF, VPS13A
Column: 43018_2022_510_MOESM2_ESM.xlsx-Tab_31_-_Supplementary_Table_5b-Unnamed_9
Caption: activities as general features for BRCA categorization (Extended Data Fig. 8a,b and Supplementary Tables **1f,g**)  Supplementary Tables 1–12

Genes (70): ADGRB1, ADNP, AFAP1L1, AFF4, APC, BCL9L, BUD13, CEP170, CHAMP1, CHD3, CHD4, DCX, EGFR, FNBP1L, GTF2F1, HIRIP3, HNRNPC, HNRNPD, HNRNPUL2, IRF2BP1, JPT1, MAGI1, MAP2, MARCKSL1, MATR3, MDC1, MLC1, MSH6, NASP, NAV1, NFIB, NPM1, NUCKS1, NUCLEOLIN, NUMA1, OBI1, PCIF1, PDS5B, PEAK1, POGZ, PROX1, PRPF38B, PRR12, PSIP1, RB1, RBM12B, RBMX, RERE, RSF1, SALL1, SCAF1, SIN3B, SMARCA4, SOX5, SOX6, SRSF10, SRSF12, TCF4, TOP2A, TOP2B, TP53BP1, WDR62, WEE1, XRCC1, ZEB1, ZMYM3, ZMYND8, ZNF532, ZNF609, ZNF644
Column: 43018_2022_510_MOESM2_ESM.xlsx-Tab_31_-_Supplementary_Table_5b-Unnamed_12
Caption: activities as general features for BRCA categorization (Extended Data Fig. 8a,b and Supplementary Tables **1f,g**)  Supplementary Tables 1–12

Genes (57): ADGRB1, ADNP, AFAP1L1, AFF4, APC, BUD13, CEP170, CHAMP1, CHD3, CHD4, EGFR, FNBP1L, GTF2F1, HIRIP3, HNRNPUL2, IRF2BP1, JPT1, MAGI1, MAP2, MDC1, MLC1, MSH6, NASP, NAV1, NFIB, NPM1, NUCKS1, NUCLEOLIN, PCIF1, PDS5B, PEAK1, POGZ, PROX1, PRPF38B, PRR12, PSIP1, RBM12B, RBMX, RERE, RSF1, SALL1, SIN3B, SMARCA4, SOX5, SOX6, SRSF10, TCF4, TOP2A, TOP2B, WDR62, XRCC1, ZEB1, ZMYM3, ZMYND8, ZNF532, ZNF609, ZNF644
Column: 43018_2022_510_MOESM2_ESM.xlsx-Tab_31_-_Supplementary_Table_5b-Unnamed_13
Caption: activities as general features for BRCA categorization (Extended Data Fig. 8a,b and Supplementary Tables **1f,g**)  Supplementary Tables 1–12

Genes (7): IKBKB, MAPKAPK2, MKNK1, PRKCD, RPS6KB2, SYK, VRK2
Column: 43018_2022_510_MOESM2_ESM.xlsx-Tab_33_-_Supplementary_Table_5d-Supplementary_Table_5_Analysis_of_phosphorylation_and_SPHINKS_MK_of_GBM_samples
Caption: activities as general features for BRCA categorization (Extended Data Fig. 8a,b and Supplementary Tables **1f,g**)  Supplementary Tables 1–12

Genes (7): BRAF, GSK3B, MAPK10, PAK1, PAK3, PRKCE, TTBK2
Column: 43018_2022_510_MOESM2_ESM.xlsx-Tab_33_-_Supplementary_Table_5d-Unnamed_14
Caption: activities as general features for BRCA categorization (Extended Data Fig. 8a,b and Supplementary Tables **1f,g**)  Supplementary Tables 1–12

Genes (7): CDK1, CDK2, CDK6, CHEK2, CSNK2A1, PRKDC, RAF1
Column: 43018_2022_510_MOESM2_ESM.xlsx-Tab_33_-_Supplementary_Table_5d-Unnamed_21
Caption: activities as general features for BRCA categorization (Extended Data Fig. 8a,b and Supplementary Tables **1f,g**)  Supplementary Tables 1–12

Genes (22): BRAF, CDK1, CDK2, CDK6, CHEK2, CSNK2A1, GSK3B, IKBKB, MAPK10, MAPKAPK2, MKNK1, PAK1, PAK3, PHKG2, PRKCD, PRKCE, PRKDC, RAF1, RPS6KB2, SYK, TTBK2, VRK2
Column: 43018_2022_510_MOESM2_ESM.xlsx-Tab_34_-_Supplementary_Table_5e-Supplementary_Table_5_Analysis_of_phosphorylation_and_SPHINKS_MK_of_GBM_samples
Caption: activities as general features for BRCA categorization (Extended Data Fig. 8a,b and Supplementary Tables **1f,g**)  Supplementary Tables 1–12

Genes (150): ABCC3, ABHD2, AHR, ALCAM, ANO6, AOAH, ARRDC5, ASGR2, ATL3, B3GNT7, BAG3, BGN, BTN3A1, BTN3A3, C1R, CARD8, CASS4, CAT, CCDC50, CCRL2, CD1D, CD200R1, CD300LB, CD59, CD86, CDH26, CDKL1, CEBPD, CFI, CHL1, CLEC10A, CLEC12B, CPT1A, CREB3L1, CREB3L2, CSPG4, CTNND1, CTSK, CTSO, CTTNBP2NL, CXCL16, CXCR6, CYP21A2, CYRIB, DAB2, DHRS7, DUSP1, EMID1, ESRRB, ETV7, FCER1A, FCGR2A, FCGRT, FCRLA, FOXD3, GADD45B, GBP2, GCKR, GFRA1, GNA12, GPR132, GPR183, GPR65, HAP1, HLA-A, IFNAR1, IGSF9B, IL10RA, IL17RB, INAFM2, KCNMA1, KIAA0040, KLF17, KLHL6, LAMP1, LAPTM5, LHFPL2, LIPH, LRP1, LRRC4C, MAP3K8, MDGA2, MROH9, MS4A14, MS4A4E, NABP1, NFE2L2, NLRC4, NR5A2, NTN1, NXPE4, OSMR, PARP15, PDCD1, PDE4B, PKNOX2, PLA2G2C, PLA2G2F, PLCG2, PLEKHA2, PODNL1, PPP1R18, PREX2, PRIMA1, PRKD1, PRSS23, PTPRE, PTPRJ, PTTG1IP, PXDC1, PXT1, PYGL, RASSF4, REL, RHOH, RNASE3, RNASET2, RUNX2, SAMHD1, SERPINE2, SERPING1, SLC2A5, SMAD3, SNAP23, SNX10, SNX13, SP100, SPRED1, SRGN, ST14, STAMBPL1, STX11, SULF2, SULT2B1, SYTL2, TBXAS1, TCAF2, TLDC2, TLR1, TLR2, TLR5, TM6SF1, TMEM176B, TNFRSF21, TNFRSF8, TPST1, TRPV4, WIPF1, ZC3HAV1, ZSWIM6
Column: 43018_2022_510_MOESM2_ESM.xlsx-Tab_36_-_Supplementary_Table_6b-Supplementary_Table_6_Multi-omics_data_analysis_of_functional_subtypes_of_CPTAC-PG
Caption: activities as general features for BRCA categorization (Extended Data Fig. 8a,b and Supplementary Tables **1f,g**)  Supplementary Tables 1–12

Genes (150): ABHD11, ACOX2, ADI1, AGGF1, ALDH3B1, ALG1, ALG12, AMFR, ANKRD16, ANO1, ANXA4, ANXA9, AP1S3, APOBEC3C, ARSI, ASIP, B3GALT1, B9D1, BCKDK, CDC42EP3, CDIPT, CHCHD10, CHST7, CHSY3, CISD3, CLDN23, CLPTM1, CMBL, COQ9, COX5B, CPNE5, CPPED1, CPT2, CRYBA1, CRYBA4, CTF1, CYB5R1, DBP, DCP1B, DHRS11, DHRS7B, DHX32, DMGDH, DNAJC30, DNAL4, ECI1, EDA2R, EEF2K, EEF2KMT, EGFLAM, ENPP1, ETV3L, EVA1C, EXTL3, FAH, FECH, FUZ, FYCO1, G6PD, GCAT, GGACT, GGT1, GNS, GPR157, GSTM4, HGD, HHAT, HYKK, INPP5K, KCTD18, KL, KLHL21, KLLN, LEF1, LONRF2, MARS2, MARVELD2, MDP1, MED9, MIPEP, MITF, MLEC, MLPH, MPV17L2, MRM1, MROH6, MRPL2, MRPL40, MT2A, MUL1, MYL11, NAIF1, NDUFA13, NDUFB10, NDUFB4, NEK8, NHLRC2, NRP2, NUDT19, ORAI3, PAFAH2, PARP3, PARS2, PEX12, PIGS, PKIG, PLCD4, PNKD, PNO1, POLR1B, POLR3K, PRADC1, PTCH2, PXMP4, RANGRF, RASEF, RHOD, SF3A1, SLC25A11, SLC25A45, SLC27A1, SLC2A10, SLC37A4, SNAP29, SVIL, SYCE3, SYPL2, TEX264, THAP4, THEM6, TIMM22, TMEM127, TMEM131, TMEM143, TMEM201, TMEM205, TMEM248, TMEM53, TMTC3, TREX1, TRMT2B, TXN2, UQCC1, USP18, VCF1, VSTM1, ZDHHC24, ZNF385D, ZNF541, ZNF599
Column: 43018_2022_510_MOESM2_ESM.xlsx-Tab_36_-_Supplementary_Table_6b-Unnamed_3
Caption: activities as general features for BRCA categorization (Extended Data Fig. 8a,b and Supplementary Tables **1f,g**)  Supplementary Tables 1–12

Genes (149): ACBD7, ADD3, ADRA1A, AHCYL1, AIFM3, ALAD, AMOT, ANKRD34C, APC, ARHGAP44, ATP2B2, ATP2B3, BARX2, BCL2L2, BHLHE22, CA4, CACNA1B, CAMK2G, CAMK4, CCDC177, CDYL2, CELF4, CLVS2, CPLX2, CPNE6, DAAM2, DDHD2, DMTN, DOC2A, DRC5, DTNA, DYNC1I1, ENTREP1, ETNPPL, EXPH5, FADS6, FAM107A, FAM131C, FBXW4, FGFR2, FMN2, FMR1, FNBP1, FRMPD2, FRMPD4, FSD1L, FSTL5, GABRA1, GABRG1, GABRG2, GAD2, GARNL3, GJB6, GLRA2, GMPR, GNAO1, GOLGA7B, GRIN1, GRIN2C, GRM1, HCN1, HMGCLL1, HPCAL4, HRH3, HTATSF1, INPP4A, IQSEC3, ITSN1, KCNJ3, KCNN2, KIAA0319, KIAA0513, KIF1A, KIF1B, KIF5C, KIF6, KLHL3, KNDC1, LIMCH1, LIX1, LRRC26, LZTS3, MAL2, MAP7, MAPK8IP2, MTURN, MYBPC1, MYH15, MYO18A, MYT1L, NAPB, NDRG2, NET1, NTSR2, OLFM3, OSBPL2, PACSIN1, PALM, PANX2, PAQR6, PAX6, PDE4DIP, PDZD4, PHF24, PINK1, PLCH2, PLIN1, PPP1R12B, PPP1R1A, PPP1R1B, PPP2R2C, PRDM2, PRLHR, PRRT2, PTPN20, PYGM, RAB11FIP4, RAB6B, RELN, RIMS3, RPS6KA5, S1PR1, SCRT1, SH3GL2, SH3GL3, SLC14A1, SLC32A1, SLC6A7, SLCO1A2, SPHKAP, SPTAN1, SPX, SRRM4, STRC, SVOP, SYNPO2, SYNPR, SYT4, TJP2, TMEM178A, TMEM74, TRIM44, TTC7B, TTPA, VPS13D, WASF3, WDR49, WNK2, ZMYND11
Column: 43018_2022_510_MOESM2_ESM.xlsx-Tab_36_-_Supplementary_Table_6b-Unnamed_6
Caption: activities as general features for BRCA categorization (Extended Data Fig. 8a,b and Supplementary Tables **1f,g**)  Supplementary Tables 1–12

Genes (150): ADSL, ALYREF, ARMC6, ASF1B, ASPM, ATAD2, AUNIP, BIRC5, BRIP1, BUB1, BUB1B, CBX2, CCDC150, CCNA2, CCNB1, CCNB2, CCNF, CCT3, CCT5, CCT7, CDC6, CDCA2, CDCA3, CDCA4, CDCA5, CDCA8, CDK1, CDK2, CDK4, CDT1, CENPA, CENPF, CENPM, CENPP, CENPU, CHEK1, CKAP2L, CKS2, CLSPN, COPG1, CSNK1G1, DDIAS, DEPDC1, DEPDC1B, DGUOK, DIAPH3, DLGAP5, DNAJC9, DTL, E2F1, EIF4A3, EME1, ERCC6L, EXO1, EZH2, FAM111B, FBXO43, FBXO5, FKBPL, GINS1, GTSE1, HDAC2, HJURP, HMGN2, ILF2, KDM1A, KIF11, KIF14, KIF15, KIF18A, KIF20A, KIF23, KIF2C, KIF4A, KIFC1, LIN9, LMNB1, LMNB2, MAD2L1, MCM10, MCM2, MCM8, MELK, MIS18A, MKI67, MND1, MRPL9, MYBL2, NCAPG, NDC80, NEK2, NKIRAS2, NONO, NT5DC2, NUF2, ODC1, OIP5, ORC1, ORC6, PARPBP, PBK, PLK1, POC1A, POLE2, POLQ, POLR2D, PRC1, PRIM2, PRKDC, PRPF4, RAD1, RAD51, RAN, RBM8A, RCC1, RFC4, RNASEH2A, RTKN2, RUVBL2, SAE1, SARNP, SKA1, SKA3, SMC4, SOX11, SSRP1, STIL, TEX10, TICRR, TIMELESS, TONSL, TOP2A, TPX2, TRAIP, TRIM28, TRIP13, TROAP, TTK, TUBB, UBE2C, UBE2T, WDHD1, WDR62, WRAP53, YBX1, YTHDF2, ZNF492, ZNF695, ZNF878, ZNF93
Column: 43018_2022_510_MOESM2_ESM.xlsx-Tab_36_-_Supplementary_Table_6b-Unnamed_9
Caption: activities as general features for BRCA categorization (Extended Data Fig. 8a,b and Supplementary Tables **1f,g**)  Supplementary Tables 1–12

Genes (150): ABI3, ADAM17, AFAP1, AFM, AHSG, AIF1, ALB, AMBP, ANKRD44, ANO6, APBB1IP, APOBEC3C, APOM, ARHGAP45, ARHGAP9, ARHGDIB, ARHGEF6, ATL3, BLOC1S4, BST1, BTD, BTK, C1R, C1RL, C1S, C2, C3, C4B, C5, C6, C7, C8A, C8B, C8G, C9, CASP1, CD14, CD300A, CFB, CFD, CFH, CFHR2, CFI, CFP, CLEC3B, CLN5, CP, CPB2, CTBS, CYP2U1, CYRIB, DHRS7, DYSF, ELMO1, ENTPD1, F12, F2, F9, FCER1G, FCGR1A, FCGR2A, FCGR3A, FCHO2, FETUB, FRMD8, FYB1, GBP2, GC, GIMAP4, GMIP, GPLD1, GPX3, HABP2, HCK, HCLS1, HLA-DRA, HPX, HRG, IGFALS, IGLL5, ITIH1, ITIH2, ITIH3, ITIH4, ITPKC, KLHL42, KLKB1, KNG1, KRT72, LAMP1, LCAT, LOC110384692, LPXN, MICALL2, MST1, NAAA, NCKAP1L, NR3C1, PALD1, PGLYRP2, PHLDB1, PICALM, PIEZO1, PLAT, PLCG2, PLG, PON1, POTEF, PRG4, PSMB10, PSMB8, PTGS1, PTPRC, PTPRJ, PTX3, PYCARD, PYGL, QSER1, RHBDF1, RHOG, RPS6KC1, SAMHD1, SCIN, SERPINA1, SERPINA10, SERPINA4, SERPINA5, SERPINA6, SERPINA7, SERPINC1, SERPIND1, SERPINF1, SERPINF2, SERPING1, SKAP2, SMAP2, SNX1, SNX6, STAMBPL1, SYK, TBXAS1, TF, TIMM23B, TRIM14, TTR, VAV1, VSIR, VTN, WIPF1, YIPF4
Column: 43018_2022_510_MOESM2_ESM.xlsx-Tab_38_-_Supplementary_Table_6d-Supplementary_Table_6_Multi-omics_data_analysis_of_functional_subtypes_of_CPTAC-PG
Caption: activities as general features for BRCA categorization (Extended Data Fig. 8a,b and Supplementary Tables **1f,g**)  Supplementary Tables 1–12

Genes (137): ABI3, ADAM17, AFAP1, AHSG, AIF1, ALB, AMBP, ANKRD44, ANO6, APBB1IP, APOBEC3C, APOM, ARHGAP45, ARHGAP9, ARHGEF6, ATL3, BLOC1S4, BST1, BTD, C1R, C1RL, C1S, C2, C3, C4B, C5, C6, C7, C8A, C8B, C8G, C9, CASP1, CD14, CFB, CFD, CFH, CFHR2, CFI, CFP, CLEC3B, CLN5, CP, CPB2, CTBS, CYP2U1, DHRS7, DYSF, ELMO1, ENTPD1, F12, F2, F9, FCER1G, FCGR1A, FCGR2A, FCGR3A, FCHO2, FETUB, FRMD8, FYB1, GBP2, GC, GIMAP4, GMIP, GPLD1, GPX3, HABP2, HLA-DRA, HPX, HRG, IGFALS, IGLL5, ITIH1, ITIH2, ITIH3, ITIH4, ITPKC, KLHL42, KLKB1, KNG1, KRT72, LAMP1, LCAT, LPXN, MICALL2, NAAA, NCKAP1L, PALD1, PGLYRP2, PHLDB1, PICALM, PIEZO1, PLAT, PLCG2, PON1, POTEF, PRG4, PSMB10, PSMB8, PTPRC, PTPRJ, PTX3, PYCARD, PYGL, QSER1, RHBDF1, RHOG, RPS6KC1, SAMHD1, SCIN, SERPINA1, SERPINA10, SERPINA4, SERPINA5, SERPINA6, SERPINA7, SERPINC1, SERPIND1, SERPINF1, SERPINF2, SERPING1, SKAP2, SMAP2, SNX1, SNX6, STAMBPL1, TBXAS1, TF, TIMM23B, TRIM14, TTR, VAV1, VSIR, VTN, WIPF1, YIPF4
Column: 43018_2022_510_MOESM2_ESM.xlsx-Tab_38_-_Supplementary_Table_6d-Unnamed_1
Caption: activities as general features for BRCA categorization (Extended Data Fig. 8a,b and Supplementary Tables **1f,g**)  Supplementary Tables 1–12

Genes (149): ACBD3, ACSL3, ACSS3, AIMP1, AKT2, ANKRD45, APRT, ARFIP1, ARHGAP17, ARHGEF12, ARL6IP4, ASCC3, BAX, BCAT2, BCL2L1, BCL9L, BICD1, BIN3, CALU, CCDC86, CD2BP2, CDKN1B, CEBPZ, CERT1, CFAP418, CHLSN, CMSS1, COG1, COG2, COG3, COG5, COG7, COQ9, CPOX, CROT, CTSB, CUL7, CZIB, DAZAP2, E2F4, ECE1, ECHDC3, EIF2D, EIF3A, EIF6, ELAC2, EMC7, EML2, ENOSF1, EXT2, FBN2, FCSK, FYCO1, G6PD, GGT1, GHDC, GOLGA4, GOLGB1, GSDMD, GSS, HACL2, HARS1, ILK, ITPR3, KIF13B, KIF1B, KSR1, KTN1, LAGE3, LCP2, LIMS1, LRBA, LYAR, MACF1, MRPL11, MRPL13, MRPL24, MRPL44, MRPS18B, MRPS23, MRPS31, MRPS35, MRPS6, MSI2, NAA40, NARS1, NEK9, NF2, NKRF, NOC3L, NOL4L, NSMCE3, NUDT9, OCIAD1, OPLAH, OSGEP, OXR1, P3H3, PARVA, PDCD11, PKP1, PLA2G4A, PNKP, POLR3GL, PRRC1, PSMC1, PSMC2, PSMC3, PSMC4, PSMC5, PTS, PYGB, RAB11A, RBM45, RBMS1, RILPL1, SCLY, SCP2, SDF4, SH3PXD2B, SLC27A1, SLC33A1, SLC75A1, SLIT2, SORL1, SPATA18, SRA1, STEAP3, SVIL, TASOR, TFDP1, TGOLN2, TMED4, TP53RK, TPP1, TPRKB, TRIM26, TRIOBP, TRIP6, TRUB1, TTC28, UBE4B, UPF1, UROD, USO1, VAMP8, ZFYVE9, ZMYM4, ZSCAN18
Column: 43018_2022_510_MOESM2_ESM.xlsx-Tab_38_-_Supplementary_Table_6d-Unnamed_4
Caption: activities as general features for BRCA categorization (Extended Data Fig. 8a,b and Supplementary Tables **1f,g**)  Supplementary Tables 1–12

Genes (127): ACBD3, ACSL3, ACSS3, AIMP1, ANKRD45, APRT, ARHGAP17, ARHGEF12, ARL6IP4, ASCC3, BAX, BCAT2, BICD1, BIN3, CALU, CCDC86, CD2BP2, CFAP418, CMSS1, COG1, COG2, COG3, COG5, COG7, COQ9, CPOX, CROT, CTSB, CUL7, DAZAP2, E2F4, ECE1, ECHDC3, EIF2D, EIF3A, EIF6, ELAC2, EMC7, EML2, ENOSF1, EXT2, FBN2, FYCO1, G6PD, GGT1, GHDC, GOLGA4, GOLGB1, GSDMD, GSS, HACL2, ILK, ITPR3, KIF13B, KIF1B, KSR1, KTN1, LAGE3, LCP2, LIMS1, LRBA, LYAR, MACF1, MRPL11, MRPL13, MRPL24, MRPL44, MRPS18B, MRPS23, MRPS31, MRPS35, MRPS6, NAA40, NEK9, NKRF, NOC3L, NOL4L, NUDT9, OCIAD1, OPLAH, OSGEP, OXR1, P3H3, PARVA, PDCD11, PLA2G4A, POLR3GL, PRRC1, PSMC1, PSMC2, PSMC4, PSMC5, PTS, PYGB, RAB11A, RBMS1, RILPL1, SCLY, SCP2, SDF4, SH3PXD2B, SLC27A1, SLC33A1, SLC75A1, SLIT2, SORL1, SPATA18, SRA1, STEAP3, SVIL, TFDP1, TGOLN2, TMED4, TP53RK, TPP1, TPRKB, TRIM26, TRIP6, TRUB1, TTC28, UBE4B, UPF1, UROD, VAMP8, ZFYVE9, ZMYM4, ZSCAN18
Column: 43018_2022_510_MOESM2_ESM.xlsx-Tab_38_-_Supplementary_Table_6d-Unnamed_5
Caption: activities as general features for BRCA categorization (Extended Data Fig. 8a,b and Supplementary Tables **1f,g**)  Supplementary Tables 1–12

Genes (150): ACHE, ACO2, ACSL6, ACY3, ACYP2, ADAM22, ADAM23, ADCY2, ADCY8, ADD1, AIG1, AK1, AKR7A3, ALDH1L1, ALDH5A1, ANK2, ANXA8L1, ARHGEF33, ATP1A2, AUH, BCL2L2-PABPN1, BMPR2, BRSK1, C2CD2L, CACNB3, CACNB4, CADPS2, CAMK2G, CASKIN1, CBARP, CBLN1, CDH15, CDH20, CDIP1, CDK17, CELF4, CKB, CKMT2, COQ6, CPNE6, DAAM2, DAGLA, DCLK1, DGKE, DLAT, DNAJC5, DNAL1, DOCK3, EPM2A, FAM107A, FAM171A1, FAM241B, FSD1L, GABARAPL2, GABRB2, GAD1, GAN, GCLC, GFOD1, GJA1, GMPR, GNAO1, GNAQ, GNB1, GPM6A, GPT, GRAMD4, GRK5, GRM3, GRM4, GSTM5, HAGH, HRAS, IDNK, IMPA1, IQSEC2, ITPKA, JMJD7, KBTBD11, KCNIP4, KIF1A, KIF21A, KIF2A, KTI12, LGI1, LIPE, LLGL1, LYNX1, MAL2, MAPRE2, MDGA1, MDH1, MLC1, MPP7, MTURN, NADK2, NAPG, NDRG2, NDUFAF6, NEBL, NECAB1, NFASC, NHERF2, NME5, NTM, PDHX, PDK2, PITPNA, PPP1R12B, PPP3CA, PRDX6, PRKAA2, PTPRM, PYGM, RAB18, RAB6B, RAP2B, RFK, RIDA, RIMS1, S1PR1, SCN3B, SDC4, SH3BGRL2, SH3GL2, SLC14A1, SLC1A3, SLC1A6, SLC24A2, SLC31A1, SLC39A12, SLC3A2, SLC4A8, SNTA1, SPG7, SPRYD3, SPTAN1, SPTBN4, SRGAP3, STK38L, SUCLA2, SUCLG1, SYNPR, TJP2, TMCC1, TRIM2, TTYH1, UQCR11, VTI1A, WNK2
Column: 43018_2022_510_MOESM2_ESM.xlsx-Tab_38_-_Supplementary_Table_6d-Unnamed_8
Caption: activities as general features for BRCA categorization (Extended Data Fig. 8a,b and Supplementary Tables **1f,g**)  Supplementary Tables 1–12

Paper: PMC9970878 (part 3 of 7)
